Paper: PMC13773493
Source: Rummagene, which extracts columns of genes from supplementary tables. Genes are given as human symbols even where the study used another organism, and not in the table's order.

Column: v1.xml-Table_1-Target
Genes (10): WNK3, SLC12A7, WNK2, STK39, SLC12A5, SLC12A6, WNK1, WNK4, SLC12A4, OSR1

Column: v1.xml-Table_1-Gene
Genes (9): WNK2, SLC12A4, WNK1, SLC12A7, SLC12A6, SLC12A5, STK39, WNK3, WNK4
